Source: Rummagene, which extracts columns of genes from supplementary tables. Genes are given as human symbols even where the study used another organism, and not in the table's order.

Genes (16): CD63, FMR1, GAPDH, WTAP, STAT3, MRC1, METTL14, VIRMA, GSDMD, ZBP1, CD9, METTL3, MLKL, JAK2, RIPK1, AIM2
Column: v1.xml-Table_2-Protein_name

Genes (11): FMR1, AIM2, TNF, HNRNPC, JAK2, STAT3, VIRMA, IL1B, NLRP3, IGF2BP3, GAPDH
Column: v1.xml-Table_3-Names

Paper: PMC13727903
